Paper: PMC4749390
Gene lists read by software from the paper's tables and supplementary files (Rummagene). Names were converted to human gene symbols, whatever the organism studied; row order is not kept.

Column: elife-09003-data2.xlsx-Genes_Changed_by_Condition-Supplemental_Source_2_Table_-_Suzawa_et_al_2015
Caption: and (3) altered by TA in the presence of hLRH-1 after profiling HepG2 cells (**Source data 2**)  List of genes obtained after profiling (Columns 1-3) and after ChIP-seq (Column 4) in HepG2 hLRH-1 cells; data are also represented in Venn diagrams in either Figure 6 or Figure 6—figure supplement 1.Experimental conditions are summarized in each column header. All listed genes in profiling experiments (Columns 1-3) were changed up or down by 2-fold (log2 ≥1.0 or ≥-1.0) after normalization of data and statistical significance were determined by comparing datasets, as described in ‘Materials and methods’.DOI: http://dx.doi.org/10.7554/eLife.09003.026
Genes (517): ZNF587, SNAI2, CGA, BTG1, INSIG1, DMRT1, AMBN, ACTB, TMEM174, EMC10, TMEM100, OR51E1, FOXG1, GPRIN3, RAPGEF3, DHRS9, GLIPR1L1, PCDHB4, DZIP3, ERICH3, GABRE, HCN1, DIO3, GPR161, CHST2, FCGR2C, NFX1, LDLR, FUT1, CYRIA, ZPLD1, AGTR2, OR5H2, DRD5, DNAH9, SCRG1, BCL11A, SLC7A1, DTX4, FAXDC2, PTPRE, IDH3G, TMEM255A, TNFSF14, PRKCB, GPM6B, MNDA, DIS3, IFT57, ACTC1, DNAH2, SERPINE1, OR11A1, STC2, SLC16A6, TECRL, SLC16A7, TLR5, HCAR2, CNOT9, KIAA0825, CPM, CDKL5, OR1B1, ADORA3, EDNRB, HFM1, PLCB1, EDN1, ARL14, PPP2R2B, RAB27B, LGALS3, BCKDHA, RSPO1, WHAMM, AQP3, SCP2D1, CXCR6, UBE2R2, PLK3, LRRFIP1, IGFBP1, PANX3, ISL2, CYSLTR1, CDH20, UBQLN3, SPAG9, SPINK13, HM13, WARS1, COL28A1, MUC19, GAGE1, H4C9, PLXNA4, DMRT2, TAPBP, NPAS1, SLC31A1, CACNG7, NEDD9, KIFAP3, ZNF707, LIF, CILP2, AICDA, STAT3, SPTY2D1, EGR1, SLC16A3, CDK15, CRHBP, ZFP36, VEGFA, NOCT, TSC2, GDF15, TSPAN32, POU4F2, CSRP1, SESN2, EDIL3, NEBL, G3BP1, FSHR, TCHP, NCAM2, SGCZ, GJA1, RTL5, OR51Q1, ASNS, OR51F2, RNF212, MYOT, HAUS4, SETDB2, SNCA, SFRP1, CIITA, SYT16, TSC22D3, CAV2, TRIB3, DIDO1, NUPR1, MROH6, AK7, LY6G5B, QRFPR, KCNMA1, MBD5, PKD1, ENPP6, GSTM5, NLRP10, PACSIN1, MS4A6E, SPRR1A, BSG, HMBS, OCA2, MGST1, DLGAP5, WNT16, FURIN, CNIH4, CTTNBP2, PGLYRP4, PARP15, NR3C2, OBSL1, SH2D1A, ZNF90, GML, SGIP1, F8, TAGLN, SLC28A1, CRHR1, NUTM1, WDR87, CAPN6, SCN1B, ADM2, BEND2, KRTAP19-4, MMP9, PRAMEF5, ERN1, OR2G6, SLC46A3, CSN1S1, OCIAD2, KCNU1, PSG5, IL16, KRT8, KRT17, REG1B, VPS13A, CFAP54, ATF3, PLPPR2, SRSF1, RIPOR2, AKAP12, SLC9C1, CLDN1, TRIM39, EMP1, CYP26A1, CSRP3, FCAMR, EPHA7, MRO, PKM, PID1, TCHHL1, C3AR1, NAGS, LHCGR, ADAMTS9, LIPT1, SLC9A9, ALS2CL, NES, TSPAN31, CYP21A2, TMEM263, PMM2, EVI2B, BCL11B, GDF6, PDLIM5, TOP3B, MYL9, FSTL1, AMOT, IFNE, POU6F2, BIRC7, SERPINB8, NEUROD6, ZNHIT3, SMOX, SPINT2, TUBB6, GJA9, HIC1, PLD5, APOL1, SDR42E1, IL17A, SH2B3, JPH2, KRTAP4-1, MPO, APOL2, NRROS, DPF3, LHFPL3, CYP3A7, ABHD11, TTLL2, CYP1A1, FNDC11, PLIN3, TMEFF2, LIPJ, CLXN, HIBCH, SLC2A6, ITGB1, PTPRR, FGR, ALDOA, GTPBP2, WDR17, ZNF239, CARS1, ANXA3, NR5A2, ADH1C, CREB5, SHE, WNT5A, GCG, WIF1, KLHDC7B, FMO3, LXN, PTPRT, IL20RB, NPPA, LRRC31, NSUN7, CEP44, MED8, CRYAA, RUNX3, SPATA9, CNN2, IL11, CCDC54, S100P, GABRG1, TTC29, STON1, BMP3, OR10D3, ALKBH3, RSPH9, IL1R1, TADA2A, SLC13A1, SRGAP3, RNASE11, OR51A7, GCFC2, SLX9, KCNK10, KCNS2, TPP2, TTN, PLAC8, SOX8, NME9, TMC7, CABP5, SLC45A4, FSCN3, TNFRSF6B, OR4K1, ANKMY1, SHROOM3, ODF2L, MCF2, ISL1, DUSP5, SIX6, FCRL2, ZFP69B, TNS1, REC8, TMEM74, ACE, BMX, C11orf21, OR10K1, C16orf46, GABRB2, ZNF530, LUC7L, MICAL2, PMCH, HCAR3, PGAP4, RIPPLY2, SLC18A1, CADPS, CALCRL, IRF1, YIPF5, DDIT4, CATSPERT, CKAP2, LATS1, RAB1A, PFKFB3, MYB, KCNH1, INHBE, TFEC, SULT2B1, OR52I2, PLEKHG1, PIK3CG, EPN2, SLC39A2, SDC4, SLC35G1, NFU1, IL4R, SYCP3, OR51L1, OR5D18, EPGN, CYP3A4, KCNAB1, MUC2, HELZ2, FBXW10B, CHODL, CAPN14, RHEBL1, KIF26A, PEX5L, CR2, HMCN1, MELTF, CXCL12, IL32, ACTA1, FOSL1, ASIP, LRRC74A, EFHB, SLC25A31, ATRNL1, ICOSLG, SDHA, OR11H4, CARD14, MMP16, TAOK2, ICAM1, TAS2R13, ANKRD11, HSFY1, GARIN2, CCL7, AGAP2, CHRNA1, RRAD, PRODH, ANLN, BEND4, TAF13, TAFA4, DRC11, FBLIM1, ICA1, UBE2U, TCHH, GAL, SP7, FSHB, TPM1, ERBB4, SLC28A3, TENT5D, SCN2A, PHC2, ASB2, IL10, PDE6A, SERPINB3, FYB1, MAP4, ANKFN1, CDKN2B, SLC36A3, PDE6C, SRM, CAMTA2, INSL4, NUMB, SOX1, CLRN3, FCRL3, SLC2A8, TNS4, CSF1, CFAP91, ADM, AFM, SLC26A9, ASIC2, VSX1, GTSF1, FMO1, LRRCC1, UCN2, MTRF1, TOR4A, ZNF677, LINGO2, VPS50, GAP43, CYP24A1, BHLHE40, LRRC23, ARHGEF11, TPM4, PRR15L, MAPK13, FAM217A, TUBA4A, PAX3, JCAD, NECAB1, GABRB1, OR8B4, CLEC7A, PREX2, SLC7A11, PTPRD, NEXMIF, PHLDA2, DTNA, OR8U3, XPO4, MAL, OTOR, CCL20, CCBE1, DEFB125, HDX, AQP2, OR13D1, FOXS1, CDH10, SCGB1D1, PRUNE2

Column: elife-09003-data2.xlsx-Genes_Changed_by_Condition-Unnamed_1
Genes (787): P4HA2, SPINK13, KCNT2, ABHD12B, PABIR3, DCUN1D1, SLITRK2, CYYR1, ARL14, H2BC5, RAB3C, GPR82, KRT80, DNAH12, AKAP4, ACTR3, GPRIN3, SAMD9, ARK2N, ASIC2, YIPF7, SAT1, LRG1, OR8K3, KHDRBS2, PAX3, TUBB2A, SLC1A7, CLIP2, FAM13A, KCNJ14, FGF1, ALDOA, MYOM3, DNASE1L1, ADSS1, AKR7A3, ENPP2, S100A10, BEX5, TRIM58, DDIT4L, MUC5B, FAM151A, GLRA2, TAFA4, SLC26A2, DKK2, SLC1A3, UGT2B11, PRKACA, RIT1, PRUNE2, SPAM1, GMIP, SFRP1, MXRA7, SPTBN2, CYP2S1, NES, STATH, PHF1, IGFBP7, ODF1, NUDT22, PRKD1, BAIAP2L1, SLC51A, TUBB2B, PDHA2, RTL8C, P2RX2, BTC, GRAMD1C, LETM2, SSPN, PAK1, FCRL2, IGFL3, SYNE3, TNS1, MAGED2, FOXQ1, PTGER1, COMT, MICALL2, S100A6, RFXAP, CDA, COL6A6, EYS, FCRL3, SLC36A2, SERINC2, OR6N2, GARIN2, OLFM3, CHST15, CRYGC, COL1A2, KIF2A, LMNA, DENND11, KIRREL2, ACSS2, NMNAT2, JSRP1, L1CAM, CYLC1, LCN9, CHRNA9, OR9I1, RTKN2, TNNI3, ECRG4, AGR2, NRIP3, EFNA2, LGALS3, EPHA7, BHLHE41, HOXA9, HS6ST3, SLC52A3, ACTB, PKIB, HIC1, GPSM3, CXorf58, OR51S1, FDPS, SYNJ1, FGFBP2, MTMR11, CCL16, DZIP1, PLEC, SUMO1, GHSR, QPCT, INHBB, FUBP3, PTGDR2, RAX, KRTAP3-1, LRATD1, ARMCX2, CEND1, TXLNB, PKDREJ, WDR54, HBQ1, SH2D1A, FAM47B, OR2AK2, IFI27, PLA2G1B, OR5AU1, CBLN1, SHE, NEUROD1, ZMAT4, MRGPRX2, ZNF347, CRHR1, RNF212, PGAP4, ITGBL1, CLDN10, RAC1, TRPM4, ZNF718, SLC9D1, STAT3, SIRPG, EVC, LPIN1, HSPB1, MC5R, CILP, CFAP68, PTGR1, PLA2G2A, BMP2, CCL18, ANKRD52, SIL1, TSPAN11, WIPI1, CD28, LEPR, TSPO, CSF1, PDGFB, GSTA1, PAPSS2, KLHL34, DBN1, TMSB10, TM4SF18, UGT2B7, APOA4, SPAG17, RGS5, TRAT1, CNTD1, PGM3, TPM3, DAPL1, SCN1B, ANXA7, MAG, PFKFB3, KIF9, QSOX1, LCN15, ALDOC, CD200R1, MKNK2, IDO2, CPT2, VCY1B, RGS10, DCDC1, PURG, GOLGA2, CES5A, CBX6, TYRP1, AQP3, EPB41L1, ACHE, OR6C6, PDE4B, CTSF, ADPRHL1, MYO15B, LGALS7, CHODL, GOLM1, DRC2, RENBP, GSTA2, LY96, DYRK3, TMEM179, PTGER4, CACNA1C, GXYLT1, NR5A2, PIK3CB, TNNI2, NWD1, FSCN1, CDKN2B, MICAL1, OR6C3, ADRB3, OR9H1, CRYBA1, HOXC10, PKM, KRT26, LAX1, MRAP, OR5AP2, PRAMEF12, OTOGL, LRP10, GALNT12, TMSB4X, TLE5, ABCC11, TNFRSF12A, AP1M2, RNASEL, SLFN12, ST6GALNAC3, CASP7, GOLGA3, DPY19L1, MAPK13, COX7A2, HHLA2, A2ML1, PLIN3, PPFIA3, PLG, OR6C76, PFDN5, SYNGR3, CDC42BPG, TPM4, PLCH1, PAX5, HMGCS1, CDT1, PTPRF, IGSF5, EDA2R, ZFP36, LINGO2, CASP1, HSBP1, P2RY8, PLEKHG1, TRIM3, C14orf39, BHLHE40, HPDL, ENG, CKAP2L, RP1, FSTL1, IL17B, LYSMD2, EDNRB, LAIR1, ERBB4, RIMS1, S100A4, IGFBP4, RASD1, ZNF540, SLC6A2, CLTB, COP1, SYCP3, LY75, INHA, MT2A, ACY1, FJX1, PROX2, MEGF11, ZNF429, TACC1, PPP1R14B, IFNE, CGREF1, H3C6, EDN1, ITGB1, ROS1, ANKFN1, PC, SNCG, PLXNA4, TGFB1, ANLN, RAMP1, GUCY1A2, SLC43A2, PRIMPOL, FBXW10B, CASQ2, ZFPM2, GNAT1, SOX4, PTPRN2, LSP1, TTN, EPS8, OR52W1, SLCO1B3, PHETA1, TBPL2, PFKFB4, LASP1, NAV2, PAOX, CYRIA, MYB, HLA-DQB2, PTHLH, HMBS, ZNF677, CTSO, CAPS2, TMPRSS12, EGFLAM, AXL, VNN1, GPR155, CACNA1S, LMOD2, AVP, CTTNBP2, PLAC8, PHOX2A, SLC6A8, DUSP5, UBE2D1, SGK2, IER5L, GCNT3, HSD17B7, HTR1F, CYP17A1, POLD4, OGFR, PMCH, CFAP58, ZDHHC19, H2BC21, GSTO2, SDC3, FAM114A1, GLT6D1, EPGN, ADRA1A, LEFTY2, EMP3, CD9, NRROS, EYA2, MVK, LIN9, NAMPT, SYT16, DDX43, TRAPPC6A, DAD1, GDI1, ITGA9, FKBP10, PBK, NKAIN1, HK1, SRP19, ADGRF1, ACOXL, GABRA4, RABEP2, MCF2, GLRX, HPRT1, SLTM, CALCRL, MMP23B, CFL1, MT1X, MFNG, OR1B1, TSPAN7, ASB12, TUSC1, TFF1, LMNTD2, CIDEC, PAGE4, TMPRSS2, SCML1, ZNF583, CELSR1, RAB42, DEFB127, AGPAT2, CALB1, AKAP12, TGM2, TRPV2, RYR3, SERHL2, B3GNT8, VGF, SORCS1, OTULINL, TRIB1, SEC14L5, BEND5, HOXC12, DCP2, SDR16C5, PF4V1, SERPINE1, MEOX2, ETS1, AGRN, ABCA7, C2CD2L, CCDC54, NCAM1, PGBD3, PRKAA1, CHAC1, ZNF138, NUDC, OR5H2, NIBAN2, PLXNB3, UTY, LDLR, PRDX4, OPALIN, DYNLT2, DNAH17, TMEM59L, MVD, ZNF286A, CFAP100, CLIC6, ICAM1, MARCKS, ELFN2, CLDN23, DMRTC1, ISL1, OBP2A, IGFBP2, HMCN2, NPAS1, ENO2, LRRC31, VPS37A, AKR7L, RLIG1, PAEP, OAS1, RIPPLY2, KRT1, RNF111, ASB2, FOXG1, CLN8, MEF2C, LPCAT1, DOCK6, ZG16, PIGK, SLC36A3, ZNF90, SOX11, EFHB, KCNA2, DNAAF8, GYS2, RHBDD2, GPR20, SLC28A1, TMEM86A, ALDH4A1, RNF152, CD40LG, GPR171, PSG5, PLLP, KDELR3, GCNT1, LMLN, DSG3, NKX2-3, ASPH, TNS4, OR10J5, ARAP2, PMVK, TTYH2, B3GNT5, HAGHL, SPAG4, HSPA1B, GANAB, TUB, LHFPL3, IL24, PCDH1, PTPRE, KIF17, HSPA1A, EGFL7, HSPB8, IFI44L, NRP2, ADM, CDH23, DCAF8L1, TRADD, RAD9B, NAV1, ITPR3, OR4C16, ADGRL1, TAAR5, TTLL2, PRKAR1A, ZNF385B, NALCN, COPG1, KIF20B, USH2A, LHB, NRCAM, PIAS3, GLIPR1L2, ITIH3, USP45, GBP3, RGS17, JCAD, ASB4, SFN, ANGPTL7, MOXD1, ABCB5, NR0B2, TMCO5A, HAVCR1, CNTNAP2, ZNF157, RPP30, MTR, TFAM, NSUN7, ABLIM3, SLC67A1, NAIP, ANK2, SPEF2, DHDH, SPRYD3, TMC8, PAFAH2, ACTG2, MRO, STOM, TMEM141, EGLN3, IL21R, SPINK1, INF2, TNFSF9, FHL2, SULT1A1, PRDX5, SLC22A7, VASP, CYP4F2, RHOC, SYNPO2, CLIP4, S100A11, CAPN12, TRIM50, PLAAT1, ABCC1, PRDM12, SLC1A1, CAPNS1, FDFT1, SLC24A5, UTP23, LPAR5, CTTN, SPP1, BEND2, OR2B2, FNDC5, C1orf185, DLGAP4, DGKA, OR11H4, MAGI1, RABAC1, PLPP3, BICD2, GLTP, ERFE, CILP2, CEBPD, KRTAP9-9, OR51F2, CDH10, ARL13B, SLC9C1, ATP2B3, IFITM2, TMCC1, TCHHL1, GNPDA1, WDR17, TNFRSF19, TSPAN1, MSMO1, GPNMB, PCDH18, UBQLN3, CCND2, HAND1, GCG, BTBD16, PDIA2, SLC26A3, AKR7A2, CC2D2B, ATP8B3, RNF183, DLK1, KRTAP2-4, FXYD1, CALY, ANKS4B, CPN2, PGGHG, ACTA2, DTNA, MANF, LCK, B3GNT3, PHLDA2, TM4SF5, TESC, VCAN, CYB5R3, PLCXD1, TCEAL4, OR51E1, PCK1, SPOCK3, RSPO3, PLOD2, CXCL14, EML2, ITGA3, FADS2, ILK, RDH16, GRIN2D, RBPMS2, EEF1A2, CRB1, ADGRL4, KCNN3, SLIT3, ZNF320, TGFB1I1, CATSPERD, SCNN1A, SFRP4, OR8I2, RAC2, TUBB6, PIBF1, GABRB2, FAT3, WFDC8, PNCK, RARB, NCAM2, TDRD12, BATF, OTOP3, PCNX2, TIMP1, ATP9B, AKAP6, CA8, ZNF662, DPF3, DSC1, RND2, NRP1, WNT16, PLEKHA1, OR52I2, SLC6A20, LSS, PRRT1, MAGEA12, KIN, TMEM174, NLGN3, OR5AN1, TMEM151A, FAM149B1, CHPF, MBD3L1, KIAA0825, ZNF141, DIP2C, SGCB, HPCAL1, CFD, OR5B2, PLD3, HMGCS2, HSD17B2

Column: elife-09003-data2.xlsx-Genes_Changed_by_Condition-Unnamed_2
Genes (720): TMEM229B, PLAC8, LRRC46, TMEM100, ULBP2, OR11L1, PTPRB, PHETA1, KLHL4, FCRL3, LAMA3, ST8SIA5, RASD2, BMF, ITGB6, CCL25, ADGRG3, LOXL4, FSCN1, CARD14, TTC9, SZT2, GP5, ADORA3, OCA2, PHKG1, KLK4, CABS1, MUC6, MUSK, HPRT1, FAT3, MCF2, CACNA1C, C10orf53, GABRA4, TMEM244, MCCC2, ENPP1, MUC19, B2M, NPHP1, MAGEA12, REG1A, DIO3, SDC4, VPS9D1, DEFB126, ABHD11, PDE6C, RIMS1, TTC29, XAF1, LHCGR, MICAL2, VLDLR, OR52N2, ALKBH3, UBE2R2, SLAMF6, KNDC1, PFKP, DNAH12, PPFIA4, CPM, UGT2A1, TOR4A, MTR, RNASE11, ZFHX3, TLR3, TNN, ZNF707, SOS1, OR8K1, TPTE, CCDC191, ASGR2, SOX8, TMEM74, CCR5, HAUS4, COBLL1, LGALS3, IMPG2, IRF2BPL, NALCN, HAMP, WIPI1, SP140, IL20RA, BHLHE40, ENPP5, PIGR, SORBS1, SLX9, XPO4, SRM, PIGW, TLR10, STRC, MELTF, COL4A2, DNASE2B, WFIKKN1, PLPP7, ANKFN1, PRRG3, DNAH9, LCP1, TECTA, FAAP20, GLYR1, TUB, SHOX, TMEFF2, GPR139, ANK2, OR4C16, RPGRIP1, OR2T6, BEND2, CAPN14, TRPC6, SLC2A8, ZNF700, YLPM1, VPS13A, CSN2, MATN2, EMC10, INPPL1, MMP23B, TMPRSS11B, TSHB, SOX18, SMCO1, NCALD, OR10J1, MOB4, DGAT2L6, MAL, GARIN3, ATP2B3, DEFB127, RERG, OLR1, PRRX1, FGF13, RASGRF1, MMP13, FAM9B, SGK2, XAGE3, GDPD2, ACOT6, PHC3, WDR87, TRIM3, IFNA4, PLEKHG1, DAW1, IRF1, CES5A, OR4K14, DZIP3, TMEM255A, SERPINB8, LIN9, EMP1, FAM221B, SNCAIP, OR51F2, MEOX1, CRYAA, SLCO1B3, OTOGL, B3GALNT1, OR9G1, CLEC4M, ZNF662, GREM1, OR8B4, ADAM18, OLFM4, DLL4, MPO, RASGEF1A, ZNF90, MTRF1, MCM6, CD1E, DDIT4L, SLC2A14, SMIM43, OR51E2, RHBDL3, PTER, PRUNE2, GPR161, PLCB1, SLF2, ASB17, TAGAP, NPAS1, CELF5, SEC61A2, HPDL, ZFAT, PCDHAC2, RNF182, CD200R1, KEL, NAB1, CEP44, RNF212, RUNX3, CNTD1, PSG5, SLC17A6, CENPF, HRH4, HTR3E, SLC1A1, RWDD3, OR5H2, CLEC12B, GBP2, PISD, GPR83, CRYAB, IL17F, ID1, ACKR3, EN2, TOR1AIP2, ZNF12, AKR1B10, DPYS, FAM217A, MTFR1, SLAMF9, IL18RAP, INHBE, CD28, MAB21L4, HEMGN, STON1, CRLF2, CFAP54, CD8A, EDNRB, CR1, IGFBP1, PRSS23, LNX1, SLC7A11, CABCOCO1, TDRD12, IL1RAPL2, SCN1B, OR6T1, SLC16A6, SCN3A, SDHA, TPP2, IRF2, IL21, KCNMA1, LRRC51, PNLDC1, ADAM22, ASB12, CA12, PKNOX2, CPLX2, RORB, OR9H1, SKIL, ZFP36, BTLA, MED8, OR8D4, MAGEA4, TDO2, KCNJ2, FGFR2, PLA2G7, CFAP70, LCE5A, RIPPLY2, KLHL34, POU5F2, ATG9B, TTC8, RGS1, SERPINE1, NAA11, DENND2D, MS4A12, AKAP12, SLC46A2, RCN1, AGBL3, HLA-DQB2, KRTAP2-4, LRRK2, MINPP1, TXNDC8, ASB2, SPINK13, DNAH14, NECAB3, HAP1, WDR17, PFKFB3, TTC28, AMER2, DLX3, FYB1, MMP16, PCDH7, FCRL2, ANKRD11, CFAP91, RGS2, FMO3, PRXL2A, SCRG1, S100P, ESAM, DIO2, RAPGEF3, OR6Q1, DSEL, CACNA1H, ICOS, GRIA2, LMCD1, COL5A1, CD53, IL20RB, KLC1, RP1, BRD8, TBX1, ACSBG2, CAV2, AMBN, PF4V1, BEND4, DAPL1, HBD, GABRB2, KHDRBS2, TRPM1, FPGT, GAL, CALCA, SLC3A2, HLA-DRA, GZMM, CALCRL, CLRN3, GRIN2A, ABHD12B, ID2, LY75, UNC5A, BNIPL, CD44, CHRNB3, ERICH3, SERPINB9, ADAMTS5, PKDREJ, ULK2, TRMT10A, DLC1, KSR1, ZNF296, PRLHR, GRID2, RGMB, ZYX, SLC36A3, SLC2A3, PPFIA1, NCAM2, NR4A1, SCN2A, ANKMY1, EPHB2, OR5V1, PLPPR2, SYCP3, KRT71, CCDC68, PLXNA4, ASIC4, SLC16A5, MYL1, SIPA1L2, NEGR1, KCNAB1, BTC, CFAP58, LMO3, PLAAT1, NR2C1, DENND11, NPHS2, ARL14, GJA1, FOLR3, ANGPTL7, PACS1, PACSIN1, TESPA1, GNG2, FOXG1, LY96, RPL22, MYL7, SDR42E1, SNX25, TANC2, MAP7, CA5B, MS4A6A, TUBA4A, USP44, HR, KRTAP3-2, HAND2, SNAI2, LLPH, ACE2, OR56B1, IL18R1, ZNF442, TTLL2, VNN2, UTY, CLDN6, NME5, NFU1, UNC5D, EMCN, KIF26A, SDR16C5, RTKN2, USP29, EYA2, DOCK10, RIOK1, LHFPL3, REG1B, SGCD, B3GALT5, MUC5AC, PDGFB, IFNW1, SPRR1A, THBD, ATP12A, ZFC3H1, MAGEA10, PDLIM5, EFNA2, RSPO1, PTPRD, CLEC4C, PPP1R1C, OR4C15, CYP24A1, ZNF649, RDH8, OTUD7A, ERBB4, LRRN4, PRR15L, SCRT2, AQP2, NEUROD6, BLNK, EFHD1, OR8J3, FURIN, LRRIQ3, LRRFIP2, TBXT, ASNS, TDP1, MEGF11, VPS37A, HTR5A, CLIC6, KRTAP19-4, DNAAF1, ZAP70, MIXL1, ADD1, CFAP126, R3HDM2, PODNL1, ANXA3, GRIP2, OR1D2, PAPOLB, TLR5, GBP1, SYNGR3, VDR, CLCN3, ACKR1, CD72, TEX30, MAPK10, ARSG, SYNE2, ADCK1, MAP10, DHODH, ARHGAP28, LAMC3, MYL9, NCF2, CDH23, MYADM, CRYBA2, CBLN1, SUCNR1, CYP1A2, FGF5, CLEC4D, RET, ELAVL4, IDO1, TPRG1, MYOF, CDC26, OR5D16, B3GNT5, MAX, CFAP52, ZNRF2, HLA-DPA1, FOXF1, CCDC60, GCG, TUBG1, CHRNA1, GRAMD1C, FAM43A, ANLN, EFHB, LRRFIP1, TPPP2, CRYBA1, AQP4, POLR2H, SAMD9L, KCNN3, OR51Q1, LMOD2, OR2A14, KCNH1, CYP2C19, TEX14, CYP1B1, LRRC8C, MRPS6, OR3A1, ZNF280B, COL5A2, FLRT2, FER1L5, MMP9, TAC3, CYP3A4, CNGB3, POPDC1, HMGCR, G3BP1, NECAB1, CYP1A1, GAGE1, SLC7A3, CAPZA3, NID2, NPW, CDK14, FAXC, CBLL2, CACNA1G, RANBP17, KRT6A, LYVE1, PABIR3, TSGA10, SCP2D1, GARIN2, FBLIM1, OR1G1, FANCG, PTCHD3, DNAI1, DSCAM, AQP3, KCNA6, JPH2, DSC1, OR5A2, VCX3A, SLC1A3, LDB2, C7orf33, DLG1, TMEM266, C11orf21, PCDHB12, CD1A, SDSL, CC2D2B, CYBRD1, IFNA8, GPALPP1, TNFRSF17, AADACL2, SCG2, IFI44, KRTAP4-1, PI4K2B, FLNA, CDKN2B, SORCS1, OR51A7, PDE6A, CXCL14, ACE, NLRP8, KRTAP4-2, ARHGAP15, LRRC74A, SERPINB5, PTPRE, ZNF718, SLC22A3, PCDHB10, DNAH10, ZCWPW2, WDR49, FSHB, FGF2, NCAM1, VSTM4, PRIMPOL, PTGFR, CHRNA9, RRAD, TEX35, SLC2A6, SON, PID1, C1QTNF3, AXL, NPPB, KRTAP4-4, ROBO4, KCNK10, LXN, BCL11A, RUNDC3B, RBFOX2, PBOV1, EDN1, COP1, ZNF530, PDCD6, ZNF41, KCNC4, RAB33A, IQCH, RPH3A, OR6C70, NCR1, TUSC1, OR10H1, NAMPT, SUMO1, CGA, TREML2, BCO1, CGB2, PLA2G4D, FAXDC2, DNAH17, CASQ1, XYLT1, NPPA, MLANA, CNIH4, NPY, PCDH18, OR8K5, GP6, CD37, MYH11, ITPKB, DCANP1, DIPK1C, MCHR2, NOD2, ENAH, PRAMEF5, SLC28A1, RNF39, NES, HHLA2
